Paper: PMC12290099
Gene lists read by software from the paper's tables and supplementary files (Rummagene). Names were converted to human gene symbols, whatever the organism studied; row order is not kept.

Column: 41467_2025_62144_MOESM1_ESM.pdf-28-Unnamed_2
Genes (8): IL4, IL17A, IL22, IL13, IL5, IL10, IL9, TNF

Column: 41467_2025_62144_MOESM4_ESM.xlsx-Figure_3c-Unnamed_3; 41467_2025_62144_MOESM4_ESM.xlsx-Figure_3d-Unnamed_3; 41467_2025_62144_MOESM4_ESM.xlsx-Figure_5c-Unnamed_2; 41467_2025_62144_MOESM4_ESM.xlsx-Figure_5e-Unnamed_2; 41467_2025_62144_MOESM4_ESM.xlsx-Figure_5f-Unnamed_2; and 2 more
Genes (9): IL22, IL17A, IL9, TNF, IL21, IL4, IL13, IL5, IL10

Column: 41467_2025_62144_MOESM4_ESM.xlsx-Figure_5b-Unnamed_2
Genes (7): IL4, IL10, IL13, IL21, TNF, IL17A, IL9
